Source: Rummagene, which extracts columns of genes from supplementary tables. Genes are given as human symbols even where the study used another organism, and not in the table's order.

Genes (50): IFIT2 HSPA8 MOSPD1 KRT17 LIMA1 TUBA1B CD55 ATP6V0E1 IFIT3 SRM SPTSSA CDA KYNU DHCR24 SRGN TIMP2 L1CAM CHPF PMP22 CCND1 ST6GALNAC4 MELK ERG28 OGDH FASN RARRES2 ATP5MC1 TMEM147 NIPA2 INSIG1 SND1 HSPH1 FKBP4 PEG10 SPOCK1 MUC1 PSMA3 SFXN3 CYCS G6PD GPRC5A AQP3 RITA1 ITPR3 TMEM109 IPO5 CAPNS1 GLRX5 PIK3R3 PRSS23
Column: 40364_2025_867_MOESM1_ESM.xlsx-Supplementary_Table_1-Supplementary_Table_1_List_of_50_Significantly_upregulated_Genes_in_AGS_Cells

Genes (123): KALRN RPTOR SULT1A4 AGAP3 SCAF1 CCDC33 KCNN4 LMNA EML1 MRPS31 EEF1A1 PCCA DMTN FAAH FZR1 PCNX2 MYC TEDC1 EMC10 FOXA1 WNT9A ARHGAP30 SNTG2 CERS2 EIF3G RAD51B TANGO2 MRPL55 TNR GALNT9 FOXK2 YLPM1 USP17L19 SRF JAG2 USP17L18 EGLN3 SLX1B MARK4 HELZ2 NECTIN2 C19orf33 BRF1 ZNF600 TRIO RTEL1 YIF1B C1orf35 MYH6 PPP1R37 COL23A1 PDLIM2 ASCC2 TNFRSF6B GPR137B PEPD KIF25 LMOD1 HIPK4 CCDC127 DNM3 BBC3 TTC34 CNOT3 PTPRN2 SDHA QTGAL SYMPK PGK1 ELF3 ZNF567 SERINC2 RRBP1 PRPH CACNA1H KLK7 GARIN5A HBB ERCC1 PLXNB2 CDK11A MROH5 USF1 CCDC88C USP17L15 SOX9 POLD2 CNTNAP2 KIAA1614 AHRR COQ8A ZFP36L2 ARHGDIA GATA6 STRA6 ATP1B1 KIF26A COL9A3 RHOV GALNT2 PERM1 CCDC200 SPATC1L LAMA3 CIC WRNIP1 FRMD1 GEMIN7 BOLA2 AXDND1 TXNIP MZF1 RPL13A EHMT1 STXBP4 AKT2 MIPEP FOXQ1 TTC6 PKP3 BTG2 ANKRD29 TBC1D5
Column: 40364_2025_867_MOESM1_ESM.xlsx-Supplementary_Table_2-Unnamed_10

Genes (175): AHRR USP17L18 AGAP3 ANKRD29 TNR PTPRN2 MARK4 HBB TNFRSF6B STRA6 QTGAL LMNA ZFP36L2 SPATC1L ZHX2 HIPK4 MIPEP TRIO AXDND1 LIG4 USP17L15 CERS2 DMTN TBC1D5 ARHGDIA ZNF595 COQ8A FRG2C FOXK2 KIF26A NEDD9 POLD2 MAU2 LENG1 FOXC1 GATA6 BOLA2-SMG1P6 CDC42BPB TANGO2 PEPD CCDC78 USP17L19 STXBP4 FAAH FRG2 APP NBDY MYH6 ATP1B1 C19orf33 BICD1 CCNY PLXNB2 LMOD1 CCDC127 OR2T1 ZNF567 GPR137B KALRN ARHGAP30 IRF2 CCL28 SNTG2 TTC6 ENAH RPS11 SCAF1 POLR2J3 DGKZ YLPM1 P2RY11 CRACD DHDH EEF1A1 GALNT2 USF1 COL23A1 MICAL2 GALNT9 PPP1R37 PLEKHN1 ANK1 RPL13A ST3GAL5 NECTIN2 WNT9A FRMD1 UVSSA SRF YIF1B PPAN-P2RY11 ZNF10 SYMPK PKP3 SLC44A1 RHOV PERM1 ERCC1 EGLN3 CAPN2 ST7L WRNIP1 RHOU FANK1 LAMA3 HELZ2 EML1 COL9A3 SDHA CNTNAP2 KCNN4 MZF1 CRIP1 MRPS31 CNOT3 AEBP1 VCX3B SOX9 DEAF1 TEDC1 ELF3 DNM3 BTG2 EHMT1 CACNA1H DRD4 RPTOR CDK11A SLX1B C1orf35 SLC12A7 CCDC33 BTNL9 PCNX2 SERINC2 GEMIN7 LBR MYC PDLIM2 SULT1A4 KLK7 RAD51B BBC3 TPCN1 CCDC200 KIF25 SMOC2 ASCC2 DUSP22 TXNIP RRBP1 KIAA1614 PRPH FOXQ1 MYH7 JAG2 GARIN5A CIC EIF3G PGK1 BOLA2 AKT2 MRPL55 MROH5 FZR1 BRF1 GIMAP6 ZNF600 FOXA1 EMC10 GFRAL RTEL1 CCDC88C TTC34 PCCA
Column: 40364_2025_867_MOESM1_ESM.xlsx-Supplementary_Table_2-Unnamed_11

Paper: PMC12764130
